Paper: PMC2881216
Gene lists read by software from the paper's tables and supplementary files (Rummagene). Names were converted to human gene symbols, whatever the organism studied; row order is not kept.

Column: v1.xml-Table_1-Symbol
Genes (10): BMP4 BRMS1 CCN2 CD82 DLC1 KISS1 MAP2K4 NDRG1 NME1 PEBP1
